Paper: PMC6953683
Gene lists read by software from the paper's tables and supplementary files (Rummagene). Names were converted to human gene symbols, whatever the organism studied; row order is not kept.

Column: ECE3-9-13902.nxml--Genes_in_region
Genes (11): BMP5, CCDC91, CCSER1, CEP85L, DDX10, KCNH7, MAPK10, NRG3, PPP3CB, RIN3, RYR2

Column: ECE3-9-13902-s008.docx-1-Gene_in_regions
Caption: number of SNPs kept after each filtering step can be found at the Appendix **S1**  Click here for additional data file
Genes (35): ATF1, BNC1, CBLB, CEP89, CRYAA, CSAD, CTTNBP2, DNAH1, EDEM3, EML6, FAABTP, FBXO28, FRMD4B, GID8, GPI, GRHL2, GSDME, HCN1, HERC1, HOMER1, JPH1, KDM3B, KIF1A, MYCBPAP, NR2C2, NT5DC1, PCNX4, PI4KA, PRMT8, PTPRD, RAB25, SGSM2, TNPO1, TTC13, TTC27
